Paper: PMC5371733
Gene lists read by software from the paper's tables and supplementary files (Rummagene). Names were converted to human gene symbols, whatever the organism studied; row order is not kept.

Column: MSB-13-920-s005.xls-Sheet1-Table_EV3_-_Top_50_upregulated_protein-coding_genes
Caption: known marker proteins of T‐cell activation such as FOS, FOSB, JUN, JUNB and CD69 (**Table EV3**)  Table EV3  Click here for additional data file
Genes (48): ANKRD42 ARC ATF3 BCL2L10 C16orf54 CCDC184 CD69 CFAP210 COL6A3 DNAJB1 DUSP1 EGR2 EGR3 FOS FOSB GLIPR1 GPR183 GPR50 IDS IFNG IL13RA2 IL5RA INSIG1 IQCN JUN JUNB KIF9 KLF2 KLF4 LMAN1L MAPK13 MASP2 MTX1 MYADM NEU1 NR4A1 NR4A3 OSR2 PABIR3 PPP1R15A RGCC RRP12 SERPINE1 SIX3 SRGN SYT5 TUBA1A ZDHHC11
